Source: Rummagene, which extracts columns of genes from supplementary tables. Genes are given as human symbols even where the study used another organism, and not in the table's order.

Genes (7): BIRC2 CCND1 CD44 CFLAR CXCL8 MYC XIAP
Column: CAS-107-258-s001.docx-1-Table_S2_Roche_probes_used_in_this_study
Caption: Table S1. Sequences of oligonucleotide used in this study. Table S2. Probes used in this study. Table S3. Primer sequences used in this study. Fig. S1. Negative correlation between microRNA‐127‐5p and nuclear factor‐κB activity. Fig. S2. Establishment of stable cell lines expressing microRNA‐127. Fig. S3. Screening of potential target of microRNA‐127‐5p in the cell. Fig. S4. Correlation between microRNA‐127‐5p and BLVRB. Fig. S5. Establishment of stable cell lines expressing BLVRB. Fig. S6. MicroRNA‐127‐5p was silenced by DNA methylation  Click here for additional data file

Paper: PMC4814244
